Paper: PMC9883402
Source: Rummagene, which extracts columns of genes from supplementary tables. Genes are given as human symbols even where the study used another organism, and not in the table's order.

Column: CAM4-12-2058-s005.docx-0-m6A
Caption: 23 m6A regulators in the TCGA dataset were illustrated in Figure 1B and Table **S3**  Table S3  Click here for additional data file
Genes (8): FMR1, HNRNPC, METTL14, METTL3, RBM15, RBMX, YTHDC1, YTHDC2
